Paper: PMC12084471
Gene lists read by software from the paper's tables and supplementary files (Rummagene). Names were converted to human gene symbols, whatever the organism studied; row order is not kept.

Column: 12672_2025_2620_MOESM1_ESM.docx-0-Transcript
Genes (5): PON1, MTMR2, STARD5, AKR1B15, MED8
